Paper: PMC1175952 (part 2 of 3)
Source: Rummagene, which extracts columns of genes from supplementary tables. Genes are given as human symbols even where the study used another organism, and not in the table's order.

Column: gb-2005-6-5-r40-S5.txt--AKT3
Caption: of 31,609 protein interactions between 7,748 proteins derived from this analysis. Additional data file **5**  Additional File 5Final set of co-citation/Bayesian classifier-derived interactions with the PubMed identifiers of co-citing abstracts  Click here for file
Genes (2267): IGF2, IRS2, DMRT1, SP100, MS4A1, BUB1, SCML2, SGK1, HOXD8, RBL1, NCOA6, CDC20, CASP8, NRAS, AGFG1, BCL6, SLPI, MYO7A, IL7, PKP1, TK2, MEST, GUK1, PDGFRB, MRC1, ITGA6, IFNB1, ALDH6A1, PSMB8, MASP2, MARCKS, TRPM5, CNGB1, COL9A1, HOXB2, RPS6KA4, CPE, STRADB, UBE2L3, MUC1, RPP40, ZKSCAN8, GNAT2, RPS4X, ZNF41, CTBP1, CKM, ADH5, CDKL5, GOT2, CD74, GALR2, CLCA1, LIF, ANTXR1, CHST1, GRIN1, CRKL, OTX1, PTPN21, SCO2, NDUFA1, PDGFRA, SLC26A6, ABCA3, JAG1, SNX2, YY1, IDH1, CCL2, CSF2RB, ALK, HNRNPF, THRA, RHO, RPL35, RAMP1, HOXA13, FAM13B, BTBD2, ABL1, ANXA7, FCER1A, LAG3, B3GAT1, VAMP1, NR5A1, NPPB, NCR3, HLA-DRB5, MADD, MT3, KCNA6, ADA, SNAPC2, NUP98, ACTN4, UBE2V2, LZTFL1, UBE2D2, DNAJC7, MAP2K3, ELOC, ERCC4, DUSP5, TM9SF2, GHRHR, SHOX2, ADGRV1, TAL2, HMGCS2, CXCL12, MMP9, PTCH2, DYNLRB1, HDAC1, SREBF2, GALK1, FOLR2, ELOA, CD9, KCNC4, WDR46, ZNF81, SREBF1, HLA-DPB1, OSBP, SLC12A2, CHUK, USP21, C8B, FOSL1, HMGN2, EFNA2, TACC3, PTGIS, CPA2, AFF1, DDB1, CFL2, STAG1, CRIP1, TFF2, FEN1, GSK3B, ATP1A2, CD58, ACVR1, HSPA9, COPA, NRG1, DRD4, TP53I11, ABCA2, PTGS2, IRAK1, RASA1, CD63, DHX9, MCAM, PLA2G1B, CLPP, CD52, SNRNP70, GOSR1, CRISP3, STAT5B, ING1, ELP4, FOXC2, SLC12A1, CLCN3, TOM1, CREBBP, CLN5, IRF1, ACTL7B, SLC9A1, DRG2, FLT3, LIG1, CDKL2, PDCD1, FXR1, RB1, AFM, NOCT, ME2, GRIK1, DSC2, RFX1, PSMA1, CANX, PBX2, PPARD, PAX3, RPL4, LMOD1, CASP5, RPS12, PCBP2, CCR9, RPS6KA1, ELAVL3, PCOLCE, SPPL2A, SUMO1, MT-CO3, CDC16, HIF1A, BNIP3, FN1, EIF5A, SLC12A4, CD1A, PFDN5, EFNA3, TERF2, SRF, CD82, DLX2, CLIC3, MSL3, ADH1A, CD3E, BAZ2A, FNTB, ROBO2, IL36RN, PTPN1, GNRH1, ALAS2, PSMB7, NXT1, CA2, ELF2, PLAA, RAF1, GALNT4, PKD1, HOXD4, ATF4, JAK2, SFTPD, STAT5A, RRAS, APLP1, MYB, ATM, GZMB, JAK3, PNLIPRP1, PIK3R1, CHL1, KCNH4, VPS29, F2RL1, SNRPD3, IL2RA, KIR3DL1, EBF3, GRK1, FGF12, XRCC3, CXCL1, IL15, SAA1, BRF2, GDF1, OCM, LAMP2, GSTA1, KIF2C, SRSF2, PAX7, NKRF, QDPR, PYY, ARF3, CX3CR1, PFKFB2, DRD5, KAT2A, CAPN9, CDC27, CHEK2, F8, ATP1B1, PTPRCAP, RBMS2, ERBB4, RPN1, CALD1, SHBG, HOXB1, IL2RG, YBX3, TSHB, SORT1, KLK10, TNFSF10, PIDD1, SLC2A1, ESRRA, EYA1, TNP2, RAP1A, BID, EXTL2, AQP3, MAD2L1, RUNX1, GPRC5B, RRAD, CSF1, S100A6, CDSN, CALCR, KLK13, UBP1, RNASE1, RGS16, MDH1, SOD2, CRK, TPD52L2, CD53, IRF8, BMP7, HTR2A, PDE6A, SMARCC2, CEACAM1, PSMC1, SOX11, DOK2, IL1R2, CFHR4, MMP2, MAZ, APOD, RORC, CEACAM3, ALDH1A1, TBC1D25, SPP1, MT-ND5, ATP5IF1, UGT1A6, RRM2B, BEST1, RGS7, ACTR3, CNTF, CDC23, NKD1, SIGLEC8, CCL13, STK25, RING1, CD1B, LRP1, ARHGAP5, ABCA6, TSC1, MDK, UCP3, ALS2, ABCC11, AHR, CENPC, ERVW-1, KAT5, SNCA, SSR2, ADM, CDH2, MFAP2, LDHC, TLK2, VEGFB, B4GALT1, RAB3B, SIGLEC5, WBP2, YARS1, NRF1, SAR1A, IGFBP4, SPHK1, HNRNPUL1, IL18, PRRC2A, PSMA2, VLDLR, RPA1, LIG3, LITAF, SERPING1, UBE2C, AKR1C4, CHGA, SCO1, PIK3C2A, ELP1, GFRA1, FEM1C, GNB2, KCNQ1, MMP26, TRPS1, FGF10, RELB, TCEA1, HLA-DRA, RAD50, CBX4, LECT2, TUFM, MC3R, SLC19A2, KCNE2, PAX6, RET, TFEC, SPTA1, MSH6, SNX1, CDK4, BMP2, PECAM1, ANXA2, CXCR2, RPF1, PGM1, CFLAR, MTA1, VPS52, SNAPC4, VAV2, GRIA3, ZNF22, GLI1, RAB15, CTNS, LDHA, IL5, CDA, BCAM, TCN1, SGCB, RPL12, KLF3, IRS1, GTF2I, TBX5, ATR, SLC22A2, CREB1, SCYL1, FGF13, ADAM23, ABCC5, BCL2, CD36, UBE2B, SFTPB, DUSP6, MCM5, FGD3, IGF1, NFIB, SDCBP, ATF3, AIPL1, REL, POLR2F, CLNS1A, ADAR, ODF1, NPEPPS, TRPC4, CYP2A7, AKAP1, RPA4, PSMB10, AGT, CHI3L2, PSMB4, CD69, SERPINB2, GLO1, FAU, RAB36, SELL, RAG1, GCLC, RGL2, DUSP1, KMT2A, RALB, STC2, MEF2A, MEP1A, PIGQ, FOXO1, PAFAH1B1, APOB, PRDM1, PPP1R15A, CDK6, TP53I3, TNFSF18, HTRA2, SALL1, EDN3, MT1B, MYOD1, ID1, MBP, RYR1, CENPB, SMN2, NDUFS1, SIX6, LAT, RPS10, CEACAM6, TFPI2, ZFP36L1, RFXAP, PNMA3, CD55, GRK4, OGFR, GNB1, CLN8, ABCA4, PRM1, NDUFS2, IFNA4, BMP15, USF1, PROP1, ABCE1, HEYL, TSSC4, IFIT3, GTF2E1, ADAMTS7, HES7, MAP2, HOXC13, CD79B, GRB2, SUPT5H, DCTD, AREG, CLCN1, CSTA, PCSK6, ITGB4, DAZ1, CCR1, CENPA, PSEN1, SMAD4, DKK2, PAX2, NFIA, TRAPPC10, MS4A6A, FABP5, BAG2, FGFR3, MGMT, TFF1, HSF1, ADRB2, FGFR1, NINJ1, S100A9, KCNK7, CXCR3, TGM1, CFC1, PAPPA, BRAP, PDE7A, HDAC5, REV1, RBX1, SLC12A7, FYN, KLF11, CYP2C19, CALM2, SIAH2, ADAMTS8, CD34, TP63, PDK4, AXL, AQP2, RPP38, LTF, CCNA2, DUSP2, JPH3, HSD17B1, SIGLEC7, DNAJB9, CAPN3, KLF4, CD59, PSMA7, LAMC2, CEBPZ, STAT6, SRY, NEFL, SPI1, EGF, SLC10A1, TAC3, PDE9A, TRAF5, S100A12, COL9A3, CDH1, CAPN6, PRKAR2B, GJB3, APP, MAF, GGA1, U2AF1, VWF, IGFBP6, DYRK3, TAP1, PTGIR, RPLP2, ARID5B, CD80, RNASE2, PEX5, WNT7B, SNAPC3, EXOSC1, TSC2, MECP2, CDK3, IL11, ERBB2, ALDH5A1, CSF1R, DLX1, TEAD2, LDB1, SLC28A1, CNOT7, HOXA4, ABL2, SAA4, HADHB, EMP1, MITF, KAT2B, DYNC1I1, IFNAR2, TM7SF2, SFTPA2, NTHL1, VPS11, B4GALT4, THPO, IGFBP3, FGF2, GRB14, AGPAT2, MAGEB2, EFNB2, VIP, ZNF32, ZP4, DNAJB1, POFUT3, ESD, TNFSF13B, CDK5, HSPA1B, TFE3, SMARCB1, HMBS, MLLT6, RGS9, FZD7, SIX1, ETV1, ITIH4, ADCY6, DENR, TP53BP1, MMP11, EGR1, CLCNKB, HCRT, VNN1, SRSF11, CSN2, GCG, RPL9, NHERF1, SPRR3, PPP1R8, MAP2K2, HLA-A, MS4A7, MAPK8, IL6, NEUROD1, POLR2H, APC2, TCF3, BMP6, RAD23B, PLAUR, SYN1, PRNP, ENO3, RGS5, CLU, TARBP2, MYO9A, E2F3, HTR1F, CYP1A2, PI3, ELF1, GET1, SLC25A6, CGA, LIM2, DKK3, SF3A1, AP1B1, PHKB, BTC, CD72, FGFR4, PIN1, EN2, DNASE1L3, CD19, ADAMTS4, GEM, ATP7B, PIGR, ARNT, GMEB2, DNASE1, PMM1, NODAL, VEGFA, S100A8, FGF18, GNAZ, P2RY12, HRH1, RAMP2, DCC, STAT2, CD5, PNLIP, CST2, SERPINE1, CSF3R, MAGEL2, PAK1, SF3B1, SNAP25, COMT, ANGPT1, GAPDH, TBX1, NTF3, MEN1, NXF3, KPNA1, SPN, EPOR, SLC34A1, TNC, HMGN3, SH3GLB2, MAPK8IP1, XPA, KRT6A, GP5, TNFRSF10C, NPPA, SLC18A3, RCC1, ADAM11, RPL32, PRMT2, RELA, HAP1, SYT1, MC4R, MT-ND4, COL4A6, PABPN1, TTR, ODC1, MS4A5, SCGB1A1, SGCE, CUL4B, GRIK4, IL5RA, ALDH1B1, IARS1, RS1, LRRFIP2, PRKN, CD44, YME1L1, ANXA1, PDZK1, FGF9, PRPS2, LEPROTL1, RASL10A, XDH, PDGFB, MCHR1, NFIX, HAND1, CD7, RPS17, DDX6, C4B, GATA1, TLR6, KRTAP5-9, MPIG6B, ALDH9A1, TGFBR1, PRCC, CCL20, NDRG1, IL3, NR4A2, SDHD, CRABP2, PMCH, ADAMTS1, BMPR2, PTH1R, PLK1, OSBPL1A, MKNK1, SLC26A2, NCOA2, CLK2, CD47, FKBPL, DDR1, PPP1CA, MEPE, OGDH, BAIAP3, FGF4, PAEP, CD24, STAR, SHC1, PON1, BCR, MAP2K4, GALR1, CLDN4, CD83, PDHB, BRF1, DFFB, EFHC1, SAA2, POLR2G, PSMD2, FKBP1A, IGF2R, IFNA10, RNF14, LPAR6, THBS2, ARL6, RFC5, JUND, BUB1B, MBL2, MCM3, PTK2B, SSX1, GPR12, CAPN5, SIRT3, FZD5, RAD51, HCFC1, MT-ND6, RFPL3, PCSK5, MAD2L2, LGALS1, MAP4K2, HMGCR, GNAI3, RAB5A, BAGE, PSPN, CEBPA, VDAC1, IL9, CCR2, HDGF, PSMC3, FGF7, PPEF1, NPR2, FCGR3B, PSMC4, CYP3A5, LBR, EPHA1, CISH, TNFRSF1B, EVX1, VPS16, PPP2CB, WNT1, KLK14, STAT1, MYL4, SF3A2, FHL2, MYCL, CCND1, PPBP, ALPI, CRMP1, SST, FHIT, KRAS, PMP22, CDKN2B, NSFL1C, NFYA, ABCC4, NKX2-1, APOA1, CD33, TYK2, SRPK2, RGS1, P2RY10, BBS2, PPP1R1A, POLB, HBEGF, PSG5, GPX1, DCTN4, SLC28A2, LAMP1, UTS2R, GRK5, RPGR, DONSON, FAS, RGS4, TBX4, GTPBP6, ZP3, CD4, MIP, CR1L, DUSP7, VARS1, PEA15, CCN1, SH3GL3, FUS, VSX1, ZNF8, PON3, CTNND2, CAV1, ARRB2, SORD, ARHGEF3, NTRK1, TGFA, NREP, EPB41L2, FZD2, NSD3, CD22, MYT1, DGKG, MAT2A, DAZL, TAF15, COL8A1, CASP1, JAK1, ACP4, RPSA, TNFSF15, RAB5C, ITGAX, RAG2, FUBP3, LTBP1, NRBP1, ACADVL, UBA1, ALDH3B2, ILF3, STRBP, DPM2, POMC, CUL2, PSAP, RBL2, HSPE1, GUCA1C, RPL7, TCN2, PRB4, CXCL8, LMNB2, TNFRSF6B, LTB, GPR6, IL1A, TPX2, SUMO3, GALNT6, MAP3K1, LRRN2, AURKA, GP9, CYP7A1, CCNC, PRLR, HEXA, PDK3, CYP2B6, BAG6, TOP2A, HEY1, MAT1A, GYPB, FMR1, PPP3CA, THBS1, NPY5R, DVL1, CFP, NFE2L2, EFNA1, SOS1, PSMA4, ITSN1, DRC5, NR1I2, IGFBP1, DRD1, S1PR3, CDK2AP1, GYPC, THY1, TBXAS1, DUX1, EPX, UCP1, CASQ1, ADCY5, DDX3Y, TP73, TXN, ARRB1, HSPG2, RXRB, PEPC, TNFSF11, TLN2, P2RX4, HSPB1, PPP1CC, TIE1, EFNB1, DNASE1L2, TIMP4, PSMB2, ZIC3, E2F2, RAC1, TNNC2, POLD1, SLC7A4, TSNAX, LSP1, AP1G2, KRT4, CLIC4, VAMP2, PKP3, APOE, MS4A10, TNKS2, GUCY2F, VEGFD, COL4A4, LMNA, CYP11A1, NFE2L3, VBP1, TNNI2, SLC2A4, PEPD, TRAF3, CNTFR, BCL7C, DAG1, ABCC6, KLK9, CD70, APOC1, ALCAM, DLX6, NOD1, AMY2A, KLRC3, IRF4, CUL1, DCT, SRP9, RNPS1, EXO1, MACROH2A1, MET, FADD, ITPA, MLH1, GSTM1, SLC1A2, CBL, NR1H2, LDLR, PGR, SRSF9, MEIS2, HCN4, AQP1, ORM1, SP4, GALNT1, EGR2, EIF4B, DMAC2L, ACE, HES1, POU2F1, CRYBB3, TWNK, DRD3, TRIM24, BMP5, UBE2E1, HSPA5, RPL36, VAV3, SLIT2, ENDOG, GBF1, POU2F2, PKD2, HK3, RGS6, PLCB1, GAD2, TFR2, DDX1, KLK5, LGALS8, ENO1, XPC, TLR1, GC, BCL7A, FPR1, HOXD3, HMGB1, H1-5, TBP, ANPEP, LDHB, JUN, ENTPD1, MAPK3, SP3, GAB1, KCNN4, TMEM185A, DEFA1, IL2, TAT, GBA1, RBM8A, NOVA1, CDK8, BBS1, CCL19, ATF1, ARF4, SUMO2, AFF2, ZNF19, BTG2, SORL1, CASP2, NME1, CDK7, ITIH3, MNAT1, MST1, DNMT1, BFAR, SIRT7, ABCA7, MED22, PBX1, CDKN1A, KDM3B, TNFRSF8, SIVA1, DSC1, CYP3A7, MAP1B, POMT1, TIMP2, GJB1, PRSS1, CSF2, BRCA2, PLCG2, NMBR, FOS, TNFSF8, TNFRSF21, CALCA, MED1, CYCS, TNP1, MDM4, ITGAM, MTOR, ATP5PO, CTNNA1, GDF6, NFKB2, HUS1, RUVBL2, FLI1, RAB30, SNX5, AKR1A1, MTHFD2, INCENP, ABHD16A, ACTN1, EPHB2, E2F4, HLA-G, TH, BACE2, CTTN, RAC3, TGM3, ARMCX1, KLK2, SHC2, SNRPD1, CNOT9, ABCC8, NOTCH2, GATA6, TRAF1, PCSK7, MYD88, MTHFD1, S100A5, FOXF1, BTG3, PF4, NPFFR2, STMN2, CTLA4, AK2, MN1, KCNA4, SRM, TTN, GSTA5, HHLA2, AKT3, IMPDH2, CTSH, CRHR1, SIRT2, TCL1A, FANCD2, SLC26A1, CUL5, PSMC5, YBX1, ZNF182, MCM7, EDN1, NPPC, RALGDS, PDE6D, RAD51C, SLC6A5, CCL15, MMP13, APOA4, KRT7, KIT, AKAP4, CAPN2, TRPC3, GDF5, DDX4, HHLA1, IRF3, VTN, CR2, PRH1, PPP1R3D, PSMA6, GRIA4, IL2RB, ABCA1, DPYSL3, BAG1, MORF4L1, MAPK1, EIF1, CHST3, KCNE3, CCL5, BLM, CCL21, POLR2E, PTGFR, PAK2, AXIN1, UBE2L6, SLCO2B1, CTF1, SELENOW, NPTX1, ENPEP, HNRNPD, EMP3, PCNA, LEPR, KIF23, VAX2, SUMO4, SMC4, SLC39A7, POLR2B, SURF1, ETV6, MEF2D, HESX1, MST1R, GNA15, SYP, NR0B1, RAP1B, EDN2, CDK2, SLC1A1, TRHR, TFRC, IL32, ITGAV, PALM2AKAP2, AP1S1, GPRC5A, NXF1, ITGA5, MAP3K2, SIRT4, FSTL3, IL18BP, FADS1, MEF2B, PDE6G, GRAP2, UBE2E3, TPST1, GNA13, P2RY6, RPS14, ARF5, PRDM2, MYO15A, MYO1A, FHL3, DKK1, BGLAP, GRIK5, PIGP, PTPN11, SLC27A4, SELP, ROS1, BPY2, G6PD, BAD, C4A, TIMM23, DNMT3B, BLVRB, PEPB, NF1, TEC, CXCR4, DSPP, ZMYND8, LGALS3, TGFBR2, GJC2, NOS2, GHR, NPR1, ART1, AMELY, STMN1, MVK, TGFB1, SELENON, CMKLR2, ATXN1, TUBG1, PCDH8, ADH4, HNRNPA3, NECTIN2, NAP1L2, PRM2, P2RY4, PAH, RRM1, FBP1, GFRA3, NEDD9, IFNA1, H4C7, PSMC6, RAB6A, HLA-B, RAB17, CD14, XCR1, PARP1, CTSD, MTHFR, ARSB, PLD1, FER, RNF2, VIL1, NECTIN1, CCL8, CBFB, KCNC3, ARL3, LAMTOR3, PGA3, ATRX, PPT1, ITGB2, DGUOK, SNW1, WDR5, PLCB4, PGAM2, XRCC5, USH1C, VPS26A, INSL4, E2F1, UNG, NEK1, ATF2, RPS2, FBXW2, CYP2C9, ADH1C, NCF4, MS4A6E, SERPINB4, CUL3, EVX2, FUCA1, IL6ST, HOXB8, GAS2, MYF6, NMB, PRKCB, GPR35, IL1RN, NCAPH, TULP2, PIGA, IFNA7, TBX2, MBD4, MAX, EEF1A1, NDUFS8, MLF2, FOXD2, BMP4, ADRA2C, NDUFA8, CLCN5, MBD2, PAK3, GRIA2, MMP8, CCK, TAL1, ARL1, FRS2, SLC15A1, PRRG2, LIMK2, KCNJ5, PSME2, GFAP, LEFTY1, UBE2G1, CRB1, CCL17, VAPA, POU3F4, SIRT5, HCRTR2, CEACAM5, KCNJ4, FGR, KDR, MYLK, LMO1, CST1, NR2E3, HLA-C, RYR2, CDK11B, CSF3, TYRP1, DPM1, MMP14, MCM4, DNASE2, ALDH3A1, BACH1, RPS18, MAPK13, SIX3, IL17C, RELN, PML, NDUFV3, BAZ1B, DNM2, HOXD9, EGR3, EIF4G1, MAP2K7, SYK, FOXO3, ACO1, PROM1, RGS14, PRLHR, TNF, HDAC2, CRY2, LCK, CDKN3, IL16, FLT1, MXI1, GJA1, KRR1, SCN11A, GLRA3, MYC, NHLH2, CYP11B1, PSME1, EML1, SLC25A4, CASP7, VRK1, ZNF24, RFC2, YWHAZ, SOD1, LRP6, AQP7, ANXA3, ACAT1, KLRD1, DSG1, GPR27, CLDN1, MAPKAPK2, RAB2A, HMGA2, AK1, DDC, SPTLC1, SBF1, HMGA1, SLC6A8, GBP3, OR3A1, GRM8, CHEK1, AQP5, KDM5D, IL4, KCNQ3, VIM, MSX2, ALDH2, NCF2, GMFB, SIRT1, DKK4, HMX3, DRG1, DLX4, PTPRC, MPL, CASP10, MOBP, WWP2, DMBT1, CTSB, SH3GL2, MAP3K13, RAB9A, RGS10, IL18R1, FLNB, SMAD2, ARHGAP35, PYGL, HOXB13, GSR, SELE, SRC, PDE2A, IFNA13, ANXA4, RPS11, ROM1, CXADR, NFU1, GABRG3, ITGA1, RAB1A, CDK9, DPYSL2, GPR39, PPP4C, NAIP, ANOS1, RPL5, CHST4, PTHLH, EIF4E, KCNJ6, CXCR5, NUBP1, FZD10, GAS6, ARFGEF1, TLR2, GNGT2, PHB1, ITPRID2, SMAD3, POLE2, RLN2, GPR4, PRRG1, USP7, SEMA3A, FKBP9, FLOT2, MSH3, FGF8, DNASE1L1, PDYN, GATA5, FUT2, PRIM1, KCNH6, ZNF44, MELTF, BCAP31, DHFR, RCAN1, PDGFD, PEX6, SEPHS2, DNAJB6, WNT8B, PLAU, ACTG1, TERF2IP, FBXL3, SMS, NFKBIE, ARF6, RECQL4, HDAC6, IRAK2, ICAM3, CCNH, EPO, DSCAML1, MPO, CORO2B, RALY, LIPC, CLCN6, GLI3, TNFRSF10B, NBR1, PKP4, FOXQ1, CAV3, SIRPA, PIGC, NEURL1, LIFR, SRSF1, CD68, CHD3, POU1F1, INS, NOTCH1, S100A2, MAFK, APOC2, KCNA1, FADS3, SLCO1B1, MYF5, IL36R, LRP2, MNDA, AKT2, ARHGEF7, TAF1A, DUOX2, PMS2, PSEN2, RAB14, NCBP2, SH3BGR, KCNC1, GUCY2C, KITLG, SGPL1, TBC1D1, EPB41L1, PPP1R2, IL10, BMP1, HOXC8, PRKCA, SNRPN, RNH1, PLCB3, EMX1, ADRA2B, CASP3, SDF2L1, MSH2, RCN2, MMP17, PCSK1, ADAMTS2, JUNB, RAD17, LGR4, VEGFC, MMP1, COL4A5, FOSB, CTNNAL1, ZAP70, IGDCC3, RGS3, C1R, TNFRSF10D, INSR, ADGRG2, LEF1, SNCG, RPL29, RIT1, IL6R, LMO2, PDE3B, NELL1, PHKG2, PDE6C, HOXB3, ALDH1A2, PSMD8, PKMYT1, MTM1, EGFR, KLHL2, NFKB1, EPHB4, P2RX1, SP1, HLA-E, COL3A1, TYRO3, RPN2, SMAD5, FBN2, PSG6, PRB3, EPAS1, PPARG, KLK4, TIMP3, DCK, NDUFS6, STAG2, BDNF, RAD52, RPA3, KIR2DL4, IL37, FCER2, C8G, NTF4, TXK, IRF2, NFE2L1, MICB, HSPA14, S100A10, TSKS, USP4, HGFAC, ALPG, KIFC3, EPN2, RFX3, RAD51D, ENAM, EPHA3, RFX5, GSPT1, COL1A1, MSI1, ACTN3, SERPINF2, G6PC1, MINK1, IL1R1, FGF3, ACP1, NFKBIA, NR1D2, TFF3, NRG2, RFXANK, RBP3, NPY, PNPLA4, JPH1, PDX1, GRIN2A, TLE1, CDH15, CNMD, TUBGCP3, NEK3, PLD2, GRIK3, EYA3, CPN2, DEFB1, IMPDH1, HPRT1, EFEMP2, CDKN1B, MAFG, FANCC, CLN3, ADK, CCKBR, NCF1, ARSF, RRM2, TLR5, C4BPA, B4GALT2, MOG, NOG, CST3, MDM2, FGF1, AFP, LTA, CYP1A1, ILK, CR1, APOC3, NCK1, RNASEH2A, DHCR7, NR2F2, KIR2DL2, PPP2R1A, SLCO1B3, RDH5, MAPK11, TPM3, MT-ND2, TFAM, EPHB3, TRAF4, CLIC5, MCCC1, FKBP4, IL17A, NEUROD2, MCM6, ACP2, IFNAR1, CSH1, SLC2A5, LEP, FANCF, APC, TCF7L2, PKD2L1, BAX, PSMB5, CD38, MDC1, VDR, CADM1, RAD51B, MYH2, GH1, POLL, CNGA2, RAB4A, NSD1, FBN1, BIRC3, SIX5, CCR3, NKTR, AKT1, RANBP1, PAX9, SMC2, UBE3A, SERGEF, DFFA, FAF1, ULK1, ADAM28, ADGRB3, GALNT2, ESR1, SIX2, MMP3, TIMM44, FGF6, BBS5, TAF1, HLA-DQB1, GRB10, PIGF, TULP1, SLC11A2, TXNRD2, RFPL1, WT1, LAMA3, AQP4, SPINT2, ROR1, GTF2F1, TBX6, VCL, PRPS1, PPID, MT1H, ADAMTS6, CAPN11, TAF1B, ICAM1, CD8A, KIR2DL1, PGM3, CCND3, TBK1, IL13, ID3, HIP1, MDH2, WEE1, MYH7, ERCC2, ADCY3, ZRSR2, DPP4, IKBKG, GJA5, IFNG, PAX8, DENND2B, ACTB, AGTR1, CDKN2A, PKNOX1, DLX3, MAPK12, ANXA5, CLEC11A, TTF1, HLA-F, GPC3, CD40, ARSD, SFRP5, KCNA7, FLT4, MYH6, RXFP1, WNK2, CCR8, RARA, CTNNB1, CSK, PCOLCE2, ITGA4, DRD2, NEK2, GPRC5D, CDK5R1, CDC42, GDNF, PKP2, STAT3, ADGRB1, CLIC1, FGD1, COX15, PIM1, GUCA1B, TM6SF1, CD3G, MYH14, SLC23A2, BMI1, APBA1, IKBKB, ITGAL, PDE4A, MT-ND4L, MC1R, SMARCD1, CRYBA1, TPO, RASGRF1, PHEX, IL1B, BCKDHA, PSMB3, ELOB, ABCB1, HMX1, XPO1, LYN, VSNL1, HOXA1, ALDH3A2, MEP1B, SIX4, CFHR5, EFNA4, SEMG1, EIF2AK2, BARD1, TOB1, TP53, PTGS1, CD48, COL8A2, RPLP1, BAG3, REV3L, MT-ATP8, C1S, INPPL1, CELF4, TFAP2A, SOX9, APAF1, CEBPB, SNX4, JAG2, KCNK12, PPP1R11, XRCC6, GABARAP, TRAF2, S100A1, CHAF1B, AQP6, CRH, VDAC2, TAC1, GIPR, FZD4, ZFY, KLF13, CTSG, LTBR, TOB2, NPAS1, CHML, RXRA, GLA, HDAC3, PKLR, CCR5, CD28, NGF, SERPINC1, CFL1, MGAM, PGK1, S100A4, EP300, ABCD1, ARL4D, TESK1, MT1X, PRRG3, SLC17A8, MFAP5, GAL, CD2, ZP1, SPINT1, SULT1C2, PSMA5, NCR2, CETP, UGCG, IGFALS, SLC4A3, RFC4, GALP, NQO1, EXT1, RARB, IFIT1, ARF1, NGFR, STIM2, HTR5A, BIRC2, GYG1, ELK4, NAB1, SOCS2, MIF, DCTN2, MBD1, TGFB2, SOCS3, HIRA, KIF3A, SEMA6A, HPR, ZMYM2, ETS1, IL4R, PHYH, POU4F3, KLRC2, CBX8, TLR4, PTP4A2, GPR31, CD81, GATA4, ADAMTS5, NIF3L1, MME, NPC1, ENSA, TNNT3, NCOA3, FRAT2, CGB7, NLK, TEK, MAP2K5, GRB7, ONECUT1, PTCH1, F2RL2, NR2F1, PPP1R3A, ADAM10, GSTP1, GBP2, SLC31A1, ENTPD2, PHTF2, NTRK2, CDR2, LBP, ZNF71
